Paper: PMC9461220 (part 4 of 5)
Source: Rummagene, which extracts columns of genes from supplementary tables. Genes are given as human symbols even where the study used another organism, and not in the table's order.

Column: 12967_2022_3612_MOESM4_ESM.xlsx-11serum_EV_vs_CSF_EV-gene_name
Genes (1712): SLC17A7, ARHGAP4, AK4, SLC9D1, IRF1, RASAL3, HK3, EAF2, NLRP1, PREX1, GALNT11, PLCH1, PITPNM1, MAL, H2AC11, MAOB, NSUN5, STXBP2, SGK3, IFTAP, MT-ND5, SH2D3A, SPAG6, VIM, S100A9, TOP3A, CD300A, SEPTIN8, UBA7, KIF9, AIFM3, ANK1, CYB5R4, COX19, HLA-E, ASF1B, CGNL1, SERPINA1, RNPEPL1, MCF2L, COMT, AOPEP, ZNF250, CRYAB, PRIMA1, ALDH1L1, PFKFB4, ABRACL, SELENOM, HFE, CLEC9A, RHOG, S1PR4, VSIG2, CDA, RAB3GAP2, C1orf53, TWF2, PPP1R1B, EFEMP2, NAA60, ARRB1, USP47, SMOX, CETN2, METRN, GGA3, NFE2L1, MBNL3, CEBPE, SLC14A1, SYTL1, SH2D1B, SH3BP1, SLC25A39, SEPTIN9, A2M, SPAG8, CAVIN3, SLK, RND2, RPS29, RUFY2, BICC1, EVI5, TSKU, RGS2, WARS1, PKN1, CLEC1B, HBB, CRPPA, MICB, CCDC57, MYO7B, MXD1, RAB40B, RAB3D, WASF1, DNAJC12, TLE3, DCN, BAK1, MSX2, LSP1, KLHDC8B, SYNPO2, PIR, PRELP, H2AC6, RAD51C, PLD5, IKBKE, CUTC, HECA, FADS2, SH3D19, TUBA4B, PKDCC, MSRB1, DPCD, CBR1, HBD, LRCH4, ZIC5, BCAT2, NUPR1, MAST3, ZFP36, SNN, PHTF1, CFAP53, CIMIP2C, BTG1, MYL4, FAM167B, PPP1R9B, OGN, PPP1R1C, TLE5, SEC14L1, STK36, PNP, NT5DC2, DENND3, HARBI1, GRAP2, ALDOC, MOCS2, PDZK1IP1, ZIC2, MFAP4, CTDSP1, CRLF3, DYDC2, GRK2, PLEKHF1, CFL1, TNIP1, MAPKAPK2, QPRT, NKD1, ARAP2, MAMDC2, FURIN, RHOQ, FRMD6, CST7, CLASP2, CTSW, TMEM125, ARHGDIA, TGFB1, HDAC11, KLHL13, LTBP2, CEBPB, CAMP, DIXDC1, MAP2K3, AHSP, MYO10, RAB3IP, TMEM150A, SH3PXD2B, SHROOM3, TBX18, COXFA4, ALDH1A2, ZNF592, HRH2, WDR35, STON1, OCRL, ACTB, SLC13A3, CFAP107, STRADB, CFAP95, MARK2, FMNL1, CCNQ, ALS2, KIAA0040, SELL, RFLNA, ROR2, CHST2, VPS51, CPT2, RND3, SPEF2, CCDC74A, APOL3, SP110, HSPA12A, LIN7B, USP51, PTS, NAA20, ACOT11, RFXANK, TIGIT, PGM3, MPZL3, SPMIP6, STRIP2, COL4A6, RARB, ARMC9, DBNL, DUSP1, IFT22, PML, RUBCN, PANK1, SEPTIN1, INTS15, ACBD7, ELK1, CORO2B, AKAP19, SPP1, FERMT3, ID4, DTX1, KDM4B, SEPTIN6, DNAI4, LCP1, IGFBP6, UBALD2, AKNA, RGL1, NLRC3, RCL1, PACS1, AKIP1, MAP3K3, RPS6KB2, IFT70A, PRMT2IP, DNASE1L3, UNC13B, CCNJL, CA12, ZNF646, GFAP, KRABD4, HBG2, CR2, AHCYL1, KIAA0513, SCARA5, RXRA, SLC4A1, HIBADH, PLCB4, FAM149A, ACAT1, SLC25A13, TTR, CYTH1, GNLY, LAMB1, TPM1, PTPN13, CD83, GPX3, GOLIM4, COL6A3, EPB41L2, CATSPER1, TRPV4, POLD4, CPVL, SAMD9, HTT, TET2, KLK11, PRKAB2, LCN2, APOBEC3A, ASAP3, PKN3, CFAP43, DRAM1, TREM2, MBOAT7, PPP1R3B, PRUNE1, SPTLC3, DZIP1, RPL13A, ST3GAL1, C1orf226, INVS, FRZB, EPB42, MILR1, CIPC, RHOF, PABIR1, GZMH, CCDC88B, S1PR5, TYMP, ARHGDIB, CABLES1, PLTP, PLA2R1, PHACTR2, LMBR1L, STK17B, TRAPPC6A, GPM6A, PDK4, IFT80, ATPAF1, CENPM, CYSTM1, CCDC85B, CHI3L2, C19orf81, CARMIL2, ETNK2, NPRL3, FBLN1, IRF3, NLRC5, DGKZ, TRIM21, CXCR2, MRPS33, FBXO17, RAC2, PTN, ARRDC1, DNAI3, H4C9, FLVCR2, RSPH3, EEF1AKMT2, NT5M, SYT17, HMGN2, PLCG2, SPOCK3, POM121, SPAG9, SPIB, STK10, VMO1, TTC8, PAX5, CHMP4C, OST4, MLF1, CMIP, ARMC3, PIK3R4, CCDC97, SVIL, CACHD1, HLA-C, B4GAT1, WDFY2, LMBRD1, NHERF2, USP46, GSTM5, APOE, NES, RGN, VAMP2, GOLGB1, CFAP36, TBKBP1, NCOA4, ARID5B, DDX20, PLEKHA7, MAPK13, F5, PPP3R1, FNDC4, GSTA4, MLLT6, SOX18, PCP4, MXRA8, MS4A3, PSTPIP2, PSME1, C17orf58, TPGS2, MYH9, CORO7, VASP, SP140L, GNG4, RBP1, THTPA, TIMMDC1, SKAP1, TGFBI, SGK1, SCML4, ZNF219, SBF1, SH3BP2, ALDH16A1, COL17A1, OSTF1, RIPK4, OBSL1, PLEKHS1, TRIM10, B2M, CLIC3, CAPSL, COL1A2, S100B, SHANK3, NT5C3A, MAGI1, KLRF1, MECP2, PARD3, BHLHE41, KCNAB2, RESF1, ODAD4, PRX, KANK3, KCNF1, PRKX, BRWD1, SEPTIN4, GYG2, AZU1, IFT56, CCM2L, FOXJ1, WNT6, RBL2, PXK, ALOX5, KIF3B, ZNF296, STXBP6, CXCL8, ECHDC3, SULT1C2, ANKRD46, SLC2A12, SEMA7A, EGFLAM, GP1BA, DMKN, GEM, AP5Z1, C1QB, LRRC17, GNAI2, EGFL7, CFAP210, SLC6A12, CYFIP1, PTPN7, RAB3IL1, SSTR2, C19orf44, MT3, PIK3AP1, SEC14L2, EPB41, RPSA, SLC25A18, PITHD1, PIERCE1, SLC35F5, RPL27A, ANXA4, RBM38, CLIC6, SFRP4, PPP1R12B, RPLP2, MMD, HSPA2, PARP15, PARVA, DIO2, OTUD3, PPP2CB, PIK3CD, CLIC1, URB1, PHOSPHO1, FCMR, TBX1, SNX10, ATG16L1, DNAAF11, EEIG1, HOGA1, ARL3, BEX3, LPL, MAP3K20, RGS9BP, IER2, ANK2, RTL8C, SNTA1, HBM, RRAD, CYFIP2, SPOCK1, ZNF329, DGKA, PGF, HSPB8, ARHGEF26, FHIT, TECPR1, NPHP1, ZNF335, LARP6, RASGRF2, GSTM3, SNX21, DOK2, ERICH3, PLAC8, MMUT, DOP1B, DNALI1, CFL2, FBP2, PPP1R1A, CPXM1, TOM1L1, PTGR1, HSD17B14, IMPDH1, FBL, WAS, EFHD2, PSMB10, HOXC10, MAP4K1, PDGFRB, DGKD, SUCLA2, CEP126, CDKN2B, CIC, LIMD2, FEZ2, PHKA1, CCNG2, TBC1D30, ARHGEF15, PCIF1, RASA3, RHBDD1, HSBP1L1, SECTM1, RIBC2, CAVIN2, EFHD1, WDR86, ZDHHC18, C7, CEMIP, EYA2, USP2, NPM2, PRKCQ, PKP2, VPREB3, IKZF3, DNAH5, TSNAXIP1, SDC2, CLCN4, PSD4, WDR5B, ZHX3, IPO13, ZNF75D, COMP, TSPAN2, ZNF280D, SNAP91, VIPR1, GSK3A, ACBD5, RANBP3L, TRANK1, FHIP1A, CEP112, KRT23, IL18, VSIG4, RNF180, SLC44A2, MPIG6B, ABTB1, FSTL1, SLC38A5, ATP10D, GTPBP1, POLG, CFAP57, CD27, S100A13, AP1M1, FERMT2, CTXN1, KCNH2, RIPOR2, FOXO4, CLIP3, ZC3H3, MLKL, ACAP1, BTG2, ABI1, BMP7, SMARCB1, NCF4, MYO1G, CFAP90, PIM2, COX10, UQCRB, MEDAG, DNAJC27, RB1, GFOD1, MAX, MIA3, DNAI1, CPXM2, SUN2, SPN, STAT6, CCDC146, RAPGEF1, ETS1, CENPB, MITF, PDZD11, RSAD2, ZBED1, MYO5B, HBA1, CYBRD1, FHAD1, CRTC2, PADI4, ADAMTS12, ODAD1, CRIP1, RAB35, IFT46, DAAM1, PIP5K1B, RPL18, TOGARAM1, ZNF107, POLR2G, MT-ND1, LZTFL1, LYN, BIRC3, CFAP69, ARPC5, SLC10A3, NBL1, HMBS, HBA2, CAMK4, C1orf122, MED4, UBTD2, KBTBD4, TP53, KLF2, MARCKSL1, PDZD2, CHCHD10, FHL1, RPS6KA1, HDDC2, EHHADH, ETFDH, FCHSD1, MAPK8IP1, SELENOW, TUBG2, HSPB6, DGKQ, ACRBP, TMCC2, APOD, TRAK2, TRIM36, CMTM2, DRC4, ANKRD26, PLAAT3, RCCD1, H2BC12, PFN2, ACKR1, ASS1, CRADD, SH2D3C, FGF1, NSF, GLB1L, PPP1R16A, GAP43, IFT54, MCOLN2, SEMA3G, TCEAL7, SLC1A3, CALM3, ISLR, EBI3, AGAP2, STAT3, TCF7, SMAP2, PPIL2, ZBTB7A, STOM, DNAI7, SIGLEC10, SLC13A4, MAP4K2, MIIP, PNPLA4, TBC1D10A, PRKAR2B, COQ9, MICOS10, FAM161A, KIF27, CLMB, ERICH2, FCGR3B, ZMYND10, SORBS1, LHFPL6, LYL1, VSIR, BCL2, EOMES, METTL1, C20orf96, BLVRB, HIP1R, FHDC1, SDHAF2, CASP2, DCDC2, CASP4, DOK3, CHST12, MRTFA, EHD1, TMEM79, ODAD3, PIK3C2B, SLC35B4, TPCN2, NEBL, PARP10, SH3BGRL3, FBXO7, BCL2L2, UACA, TZMP1, BATF, STK4, CCDC30, MIOS, OIT3, H3C10, DLGAP4, TFCP2L1, NPC2, OAZ1, ZNF75A, OXNAD1, ZHX1, S100A8, LCA5, AKR7A3, MEPCE, CLXN, MYBL2, DEFA3, EML3, GBE1, CRTC3, LPAR2, PRTG, SAMD1, TCEAL4, GLIS2, ANXA6, GSDME, ZNF423, PALS1, SNRPB, RAB26, CFAP144, CFAP276, ADGRE5, PLEKHA6, DENND1C, TPST2, OSCP1, GZMM, COL14A1, NINL, BRMS1L, RPS2, HMGCL, NFKB2, TBC1D10C, IFT38, PRDM6, MTUS1, PRTN3, FAM184A, ARRDC2, SEC63, ABHD17A, ZNF175, ESAM, MPC2, CHMP7, DENND2D, FOLR1, FKBP8, VEPH1, ADI1, CD37, CTTNBP2NL, CEND1, MOB3A, RIMKLA, TMEM63A, PRAG1, CCL5, ARHGAP25, CCDC40, RAB1B, JPH1, GRK3, C17orf75, ADGRA2, TSPO, KALRN, RGS14, PRSS27, ZBTB7B, RASGRP1, NUP214, HOXA5, DUS2, DNAH12, MTRF1, SMIM14, RPS3, CHKA, YJU2B, CA1, NKG7, FLNA, C14orf180, MCTP1, NTPCR, KIAA1671, PLCL1, DENND2B, RAB11FIP4, RFLNB, OSR1, IGFBP2, ABCA12, TMEM117, SESN1, RBM42, SATB1, ZNF106, MAPK6, FGR, S100P, PNPLA7, PTGS1, CBLB, FAM81B, TTLL5, CXCR1, TCEAL9, RHOU, SH2B2, MATK, HECW2, PGLYRP1, SPATS2L, ZBBX, OSBPL1A, BRD4, DNAH7, LYSMD2, TESC, C1R, ZFHX2, FES, ZNF133, KHDRBS3, LGI4, PNMA1, LIMK1, POLM, HHEX, RGS19, RIBC1, AXL, POU2F2, FMOD, P2RX5, SMIM10L2A, APBA2, TMEM86A, FABP3, ODAD2, C1orf54, KCNS3, GRAMD2B, ARHGAP22, KATNAL1, FYN, FGD6, SLC25A37, APTX, GJA1, GPNMB, SLC40A1, ZNF865, NRGN, PEBP1, PPBP, CLC, NME5, RCAN1, AP5B1, KATNAL2, CSRNP3, P2RY8, TLR5, PPP4C, ABAT, NTRK2, E2F3, NEK5, KIAA1755, NOSIP, PRKCD, MOB2, BCL6B, PASK, GMIP, FAM124A, STRN4, UBE2L6, LRRIQ1, ELMO1, IL2RG, HLA-B, MRAS, C9orf40, ITGA1, YPEL4, ARPC4, SKIC2, NEK11, DRC1, JAK3, KCNJ13, SLC25A45, PARP9, REEP2, RARA, RAB37, MDH1B, SLC20A2, ORAI1, KCNK2, LZTS3, AHCYL2, DAZAP1, TRPM3, FCER2, SH3BP5L, MGP, COLEC12, AK5, TSSC4, PDLIM4, ORAI2, BTN3A2, FOXD1, IGFBP7, TRIM58, PRSS57, IMPA2, SERPINB9, TMEM260, PRKD2, SH3PXD2A, PATL2, CFAP96, DYSF, GFPT2, BCL11B, CDKL2, ANKRD44, SASH1, AIF1L, ALDH6A1, PTCRA, NOP53, APOL6, SLC9A1, LEF1, SLFN5, PFN1, MCC, PPP1R14C, PRMT9, PDP2, DPT, PRKCH, ADD2, CMTR1, APOBEC3G, CAMTA2, MT1G, WNT4, CCDC22, KCTD1, STX1A, DTNA, CYS1, PRICKLE2, FPR1, NHS, KLF1, FGFBP2, PKIB, SLC7A8, PIP4K2A, FRK, MAP3K13, ERG, FXYD5, ZNF467, TIMM8B, LIAT1, MYO5C, FGFR2, FANK1, TMEM86B, HOXC9, CARD11, TUBA4A, PTP4A3, BLK, DNAJC18, RPA3, SLC5A5, GOT2, NOVA1, CKB, MORN2, GAK, SOD3, NATD1, NFE2, CD52, FGD3, LPXN, FYB2, FZD7, MORN5, C1S, CFAP52, ABCB10, GPATCH2, TBC1D19, CRABP2, RPS5, CGN, MCTP2, ALDH3A1, DDR2, CHST11, FPGS, ZAP70, MAP4K3, EML1, NNAT, EHBP1L1, USP40, MKNK2, IRAG2, KIF21B, LYZ, CDC42SE1, NR2F6, GSDMD, MYO15B, ERAP1, ZBP1, ANKRD35, ASCC2, SIT1, CC2D2A, PFKFB2, AXIN1, TRAPPC1, STOX1, PROS1, TRAPPC9, CALD1, CAB39L, RIDA, SHANK2, ABCD1, DCLK2, CD72, NT5DC1, AKR1C1, MYO1F, MOK, NHSL1, TJP1, TNNC1, SLC25A4, RASSF1, DMTN, GPR160, TIPE3, PANX2, CKMT2, DYNC1I1, APRT, LONRF2, SLC2A3, MMP25, CTSA, KIAA1217, PTPN4, PTGDS, CDC42SE2, TNFAIP2, KAT8, CORO1A, CFH, LAMA4, IFITM2, GAL, ALDH4A1, NFATC4, MYLK, IRGQ, SPATA33, CYTIP, RSPH1, KLLN, BDH1, CTDSP2, TALDO1, PPDPF, TAL1, ZHX2, RFFL, HSH2D, ABT1, IL4R, MSN, NIN, DEF6, MAP3K7CL, PHF5A, TNK2, NDOR1, PCCA, MAPKAPK3, RPS19, PLEKHH2, CSF1, SIAH2, ARHGEF1, KLF13, VSTM1, RAMP3, TMEM250, CREBL2, DEFA4, C3orf18, MARK1, PLEKHA4, FGD4, SIPA1, HSPA6, TACC3, TAGLN2, MSX1, LPAR1, LIMS2, RAMP1, ARHGAP17, FAM110A, TEX9, RIN3, WASL, AKAP9, KDF1, KLHDC9, HPGDS, SKI, DAPP1, HOOK1, PACRG, WNT2B, ARHGAP27, RNF7, RAB24, ALPL, PRF1, ABCA4, PCOLCE, UQCC6, CPNE5, TNRC6A, PPP6R1, RPTOR, GCSAM, ISG15, DSP, PLA2G5, RBP7, GTF2B, FAM89A, CAPN15, ZNF326, ZNF787, CSK, SHISA5, SETD3, KDM6B, TRABD, ANKRD22, MAZ, TMEM14C, USP20, FNDC10, TCN2, ALG5, MLH3, BPHL, NFKBIZ, AP1G2, FGF2, SYTL4, TTBK2, ACSS3, MAPK4, SP100, ANXA2R, ADAM8, ECM2, MFAP5, IQCK, EPB41L4B, CRABP1, AK3, COXFA4L2, OSBPL5, CAPS, RNF152, SEMA4D, SERPINB1, RASIP1, C16orf54, ICAM2, ISG20, SUV39H1, CD247, KRT5, CCN2, BPI, SLC16A10, FN1, PCED1B, GYPA, SLCO1A2, CD22, DTX3, RNF166, TNFRSF13C, DDX60L, SHKBP1, TPD52L1, TRMT9B, RHOD, OGFR, GOLGA4, LRP10, TMC6, CSPP1, GTPBP2, HDAC7, FLOT2, OGDHL, PRR12, SH3TC1, CLDN2, ARAP3, CD82, DCAF15, CD3D, YAP1, INKA2, IFIT2, NDN, DENND4A, LRRC25, PEBP4, FILIP1, SLA2, GLIPR2, STX3, SNX8, CCDC24, XPO6, CTSK, ITGA2B, LRCH1, UCP2, MTUS2, APOBR, FAM53B, ARAP1, VPS16, SF3A2, WWC1, GFI1B, ITSN1, C3, CNKSR3, MFSD2B, PPP1CA, CSNK1G2, CCDC88C, TYK2, FNBP1, FMNL2, RBM47, GPCPD1, MYO9B, TSC22D4, MNS1, TMEM98, TMEM140, MED15, TRAF2, ZYX, STK40, ATG16L2, CYB5R2, MAD2L2, ALAS2, ATP2B2, FAM117B, POLL, NDRG2, C1QL1, MYB, GABARAPL1, COPRS, ARNT2, SFRP1, KIF15, LCK, ITGAL, DRC9, CD226, TBX21, FBRS, MICAL1, SULF1, SNX7, MSR1, PRR14, JAK1, EYA4, USHBP1, B9D1, GLUL, NBEAL2, IER3IP1, IL17D, STK33, ENPP2, PXMP2, TMEM91, ZNF581, PTPRE, MS4A1, AKR1C2, LRIG3, UNC13D, VAV1, SBNO2, SLC41A1, DNAAF10, RASGRP4, NANOS1, PDE1A, COL1A1, FOXC1, PSMB9, CA11, FSTL3, SERPINF1, CLDN11, CCDC69, MDGA1, ISYNA1, DEDD2, PIM1, CA2, ANKRD13A, ZFP14, GUCD1, CTSG, PPP1R3E, BCL11A, ALB, RAB17, GINS4, CDKN2D, OLR1, FCN1, GNG7, PGGHG, CCDC60, SYDE1, GGA1, LFNG, ACTA2, PRRX1, STRA6, RUNX3, OASL, ARHGEF18, CD79B, ANAPC13, R3HDM4, CAPN10, DRC8, FAM114A1, PCBD1, VRK3, TMEM40, SLC15A4, DOHH, MAP3K11, BANK1, CD79A, EFCAB7, SDHC, KANK1, SLC16A12, NR3C2, NMNAT3, LMOD1, SPEF1, BTN3A3, MKRN1, SPATA17, KIF21A, SPR, UCHL1, RCAN3, ZNF112, CAMK2N1, EXOC3L1, RBCK1, RNF167, DDAH1, FAM13A, RASGRP2, EXOSC3, PTPN6, TFE3, ZNF230, MBD6, PCSK1N, C9orf78, NARS2, CDO1, PPM1H, RPIA, HBQ1, RARRES2, ALDH3A2, C1orf115, FAM241B, CD14, TMTC1, DNAH11, MVP, DKK3, BICD2, ATP2A3, HPD, COL3A1, BNIP3, PHLDA3, GPD1L, MYL6B, SYT13, TCOF1, MAP2K7, FBRSL1, TRIP11, AK1, TGFB3, SHISAL2A, GPR176, MKKS, MT-ND2, ERMN, GRK6, TIGD3, TSEN54, NIBAN3, HSPA12B, PPP1R42, SLC27A5, LTB, MBD4, ZFP2, RHOH, SUOX, HAMP, DRC12, ATP1A2, MS4A4A, STK11, SASH3, GPR155, CNPPD1, HLA-DOB, INPP4A, DYNC2LI1, CIMAP3, RELB, C5, ELF4, SNRK, MARCHF8, CNOT6L, ZIC4, DAXX, NHSL3, IRF7, SPATA18, INPP5D, ADA, MATCAP2, NFAM1, ZNF101, CISD1, MAPK15, GJB2, S1PR1, NDUFS1, NWD1, ADGRG1, SLC46A1, FAM78A, PARP14, EPDR1, ADGRG5, AFDN, TNFSF4, CD24, PF4, THEMIS2, EPHX2, C11orf21, ACOX2, KLK1, ECSCR, GATM, STPG1, SP140, TESPA1, SMIM24, ZIC1, DERA, FOCAD, CST3, DNAL1, GATA1, DUSP14, BANP, TMEM204, SPA17, SYNM, GCA, CPQ, ADIPOR1, PREPL, PEG3, TFEB, KANK2, PPP1R18, PDZRN3, GATB, PPM1F, CFAP45, HLF, RNF44, FCHO1, NADK, HTRA1, MGAM, MYOM2, TAGLN, VPS45, TSTD1, COTL1, CNN2, FAM178B, LY9, PDE2A, SAMD4A, GALNT5, TEX11, FRAT1, SLC30A9, EBAG9, ARHGAP30, DAW1, E2F2, JUNB, NECAP2, FAM229B, WDR38, TMC8, MPP1, RAB27A, PATJ, VAT1L, LDLRAP1, GRAMD1B, CPM, CCDC80, TLN1, PDK1, NR5A1, MYO7A, RASSF5, CCND3, CUX2, HLA-G

Column: 12967_2022_3612_MOESM4_ESM.xlsx-13_whole_serum_vs_CSF_EV-gene_id
Genes (1686): ZC3H12A, NDUFA9, RPL3, BRD3OS, NHP2, DNPH1, TMEM126B, KRT13, CRACR2A, PACS1, VMO1, DPM3, SYNE1, PFDN5, PIGP, EIF3G, ROMO1, CACNA1A, SUMO3, ARFRP1, BAZ2A, KDM6B, MAP3K13, CELSR2, SLPI, YLPM1, SNX7, ANAPC11, NOVA2, LAMP3, ZNF708, LMBRD1, TMEM18, BRCA2, E2F7, LRP2, C1S, IFT22, SLC1A3, GON7, CLEC11A, PRRT4, RESF1, SERF2, H2AC11, DRAM2, SURF2, FAM120AOS, TAGLN, PITPNM3, MIDN, SIM2, ME2, CACNA1G, CPQ, ANP32A, BAG1, PNPLA4, CALM1, DGKD, BEND5, ZC3H4, MOK, MEDAG, UBA52, VWA5A, KCNJ12, DMTN, RPS6KL1, SLC20A2, SH3D19, SPART, JAG2, RPL37, CD22, TOMM7, TUBA4B, ANTKMT, ACADM, PABIR1, GPR34, ACBD5, VDR, EIF3K, NDUFS2, TRIM69, SETDB2, VPS11, LAGE3, HES2, ETFB, GDI2, PRX, PACRG, SMIM19, ATP6V1F, SCLT1, CIC, PKIB, GPR15, RTL8C, ECHDC2, SIRAL2, GPX1, SGO1, RPS27A, GSTK1, LACTB, IGF2, SEMA4D, IDH3G, LY96, HDDC2, ZC3H12D, GUK1, COX5A, TCFL5, GLUL, GIGYF1, RPL23, SLC12A6, TPT1, F8, ZNF274, BRWD3, CCDC40, HSPBP1, ADISSP, TSC2, OLR1, PDZD11, MAST3, DCDC2, OSBPL9, ATPAF1, FZD5, ZNF75A, KMT2B, TTR, HNMT, CCDC159, LAMTOR4, RPS27, NEDD4, STK10, VWCE, EMILIN2, BAZ1A, NLRP1, SEC62, HEMGN, CD33, IKZF3, MAPDA, MICOS13, DRC4, NDUFS6, IGFBP6, RBP4, NDUFA3, MATCAP1, RASGEF1A, PASK, LPXN, ZNF609, DDAH2, ERFE, ABAT, RPS24, LRP12, CAB39L, KRT10, PPP1R1B, SGO2, APOO, HBB, ABHD8, HLA-DPA1, RILP, KIF2A, GPLD1, SHANK3, ZBED11, G0S2, IFT43, MTUS2, TMEM218, CETN2, BRI3, FEZ1, ANP32B, RPS23, ALAS2, NUDT16L1, ACAD8, MGAM, RPS5, SIRT2, KHDRBS3, TMEM219, COPS8, COPS9, RPS15, IPO13, CCDC28A, GALM, TMEM91, PRF1, NACA, ATG3, STRADA, GFI1B, TREM2, OGFRL1, UNC13C, GLIS2, ABO, MRAS, ATAD5, ASS1, SH3RF2, ARNT2, BCL11B, KIF14, MGP, HAUS4, HOGA1, C19orf53, CRACD, MLLT6, OARD1, ZNF880, TRIM10, RTKN2, HOXB13, PFDN1, NDUFB4, LCMT1, DCTN3, RIBC2, LIN9, MAPK4, GET3, ACSS3, ZNF264, METTL9, GATAD2A, ZFAND2A, SEPTIN4, MED7, SESN1, CIB1, SPAG8, GSTM4, RACK1, NELL2, HLA-DRA, MYLK, SLC45A3, LYG1, SMC4, TBCE, UROD, TNFRSF13B, LETMD1, CFAP52, EIF1, UCHL1, TNFSF12, EHBP1L1, LANCL3, DRC9, RABL2A, ZNF226, FOXRED1, S100A11, DMAP1, S100B, SVBP, CDH24, ARMC9, PDGFRB, CACNG8, ANAPC16, ZC3H18, IQGAP2, PDK4, RPS15A, PRRC2A, VASH2, TCHH, SELENOK, ESD, PRR12, PTPN13, THTPA, NEXN, TECPR2, HPGDS, TRIM58, CDC7, OSBPL1A, GSTA4, KRT23, EEF1B2, COX4I1, PSMG2, SMIM5, RPL18A, ARPC3, TMEM14C, OSCP1, MPIG6B, SDHAF2, PNRC2, SPEN, CHAF1A, FHIT, HAVCR2, ADPRM, EIF3F, COPRS, RARRES2, YOD1, ATP11A, ROR1, NME9, DRC2, SLC43A2, TMEM41B, ADPRS, TCP11L2, MSN, SPA17, ARL5A, MSRB2, NTPCR, CSF1R, COMMD6, CFAP276, SUSD3, RPL39L, GRAP2, SPATA18, NCOR2, RNF213, TMTC1, XK, LMOD1, MEF2D, EID1, PPP2CB, ATG16L1, RPS20, FXYD6, SAMD14, SLC35F2, EFEMP1, HAMP, GTF2H5, IGF2BP3, GATA2, PEX19, MRPS14, NUPR1, SEC14L1, BOD1L1, SLC4A1, TMEM150A, COA4, UBL5, ELOB, RPS4X, TMEM40, SELENOH, GPT2, LOC122526780, CCDC180, DNMT1, ATRIP, ZC3H13, MIDEAS, RUBCN, BRD4, CFAP95, CREB5, RPS6, DECR1, SLC25A6, KSR2, QPRT, MECP2, RPS16, SPAG6, PPCS, OST4, FBXL7, CCNDBP1, DENND6A, FAM89A, KRT38, POMT1, HIBADH, MYO9B, RUFY1, THNSL2, ALKBH7, ANKRD65, BNIP3, CMIP, WDR38, CCDC60, SRRM3, LXN, B9D1, CFAP43, COMMD9, UTRN, CRABP1, KLHL5, FANK1, ARLN, KDR, GPCPD1, GRHPR, CZIB, HMCN1, CRADD, VAMP8, TXK, PGLS, PHACTR2, DHRS4, SLC25A37, TOP1, SF3B5, AKR1C2, RNF44, CLEC10A, C1orf54, MNS1, RPL5, MAPK10, COQ10A, COX14, H1-4, ACOX2, MSRA, TNFAIP2, SEPTIN9, DTL, ZFP3, AURKB, RPL13, RAB34, PHYHD1, MAGED2, CFAP210, EBI3, RPL13A, FRMD6, DUSP3, CAMK4, PRRC2C, RAB31, ZNF25, PRADC1, DNAI7, RGS1, TENT5C, TBC1D19, EFEMP2, PCSK1N, NSMCE1, MRPL41, BLNK, CBR1, PEBP1, GRIN2D, NDUFB2, HLA-DMB, LAT2, FXYD1, LSM10, DTNA, DTX1, MYT1, BTAF1, MTR, DUOXA2, ZDHHC14, BBLN, ZNF777, UFSP2, CHCHD5, RPS8, MAP7, MYO18A, CYP27A1, CC2D2A, MRPL34, WDR45, ZC2HC1C, PDLIM4, SPOCK3, TCF7, NDUFB7, COPE, IDH2, PIK3CA, BDH2, STAG1, CFAP69, DUSP23, DCAKD, PADI4, FRZB, C1orf122, NDC80, EFCAB7, LDHB, SULT1C4, SORBS1, IMMP2L, RGL1, SBNO2, RBM38, UBE2O, CCNB1IP1, RPL6, VTI1B, HLA-DRB1, UQCC5, HSPB8, ARAP2, UMAD1, BANF1, MRTFA, MBNL3, STX5, BRD3, FOLR1, HLA-DQB1, RPL28, HINT3, TRIM56, KCNH3, MDH1B, FAM81B, CHMP4B, OGN, DNAJB2, GSTM3, NDUFV1, GBGT1, USE1, FLVCR2, MICOS10, CRB1, ASAP2, WDR13, ZNF875, NFASC, PPBP, TUBG2, CARMIL2, SUCLG1, SPRYD3, ATP2B2, METRNL, HTRA1, THAP4, EFHD1, VAT1L, RPS14, IMP3, DHRS12, FGF9, HEBP1, COX7C, SLC35B3, RET, OBSCN, NEDD4L, SUN2, TET2, ETS1, VPS25, SETD1A, LSM3, PPCDC, VCF2, PDE3B, TMEM208, DAAM1, ALDH6A1, KAT6A, KLHL11, DCN, RPL4, RUNX3, MCAT, COXFA4L2, NHERF2, RPS21, FBXL5, ZDHHC13, RPL22, RAB17, NDUFA1, FBXO41, COL11A2, ST8SIA3, TTC8, RPL7A, RPS18, KLHDC9, GYG1, COL18A1, NRGN, LYSET, OGDHL, RPS7, SURF1, RNF169, RIN3, TBX21, BLOC1S1, C6orf132, NTAN1, FOLR2, PPP1R9B, CA1, SERGEF, TPM1, TNIK, BCL2L2, CHCHD2, COA8, GALNT11, SPATA17, MAPKAP1, PTGDS, LDOC1, RPL32, FAM78A, ZUP1, NDUFB5, NPHP1, NNAT, NDUFS3, C1QB, MECOM, COA3, FARS2, E2F2, TMEM60, C3, ONECUT3, FGD6, NLRC5, IFTAP, TFAP2C, MUC3A, TNFRSF21, UBE2D4, DGKI, PTMA, IFFO2, AIP, POFUT4, DOCK9, CFD, CD226, RND2, ERMAP, CROT, C1R, HOPX, ARID1B, LTA, NDUFB3, FGF2, RGS4, RHOU, FOXI2, ACTR1B, HOATZ, MORN5, ZNF596, VSIG4, CCDC18, ECHS1, KCNK2, ZCCHC24, LAMTOR3, COXFA4, MAGEA3, CDON, PIP4K2A, SLC25A45, RPL35, ARMH1, PYM1, SQOR, FHL1, MORC3, ATP5MF, CHD6, MIEN1, PDE6B, AKNA, CFAP96, RPL10, CYB5R2, UBR1, FTL, AKR7A2, NAV1, TRIR, RPS11, COX7A1, CIMAP1B, CCDC74A, PPP1R12B, ANAPC13, BHMT2, MPC1, MRPS24, ATP2A3, FIS1, FURIN, POLR2J, VEGFB, RHOQ, PILRA, CBFA2T2, TSSK4, CFAP45, TCEA3, HMGN5, DRC12, CCDC171, TXNRD2, PF4, RARB, PLA2G5, HMGB3, NDUFA11, TLE3, THYN1, DIXDC1, SHPRH, KIF21B, ZNF8, SUMO1, LRCH4, SNU13, HADHA, ALDH9A1, HSPB6, MAN1A2, RPS12, CCDC90B, PHYH, FAU, ATP5MC2, BRK1, FOXK1, RPL14, POLR2L, ABCB10, ATP5PO, IFT38, CD74, HSPB1, CACNA2D4, RPL41, DCUN1D2, MRPS15, BANK1, MC1R, EPOP, ECI2, TSPO, HIGD1A, CD28, NDUFB8, TELO2, ZNF367, GOT2, LOC728392, VIM, DCUN1D1, PANK1, NKX3-2, BATF3, FBXW7, PLPBP, DENND2A, ARG2, SUN1, RPL37A, SF3A2, RSRC1, RNF113A, NFS1, PSMB6, UQCRFS1, SLC13A4, ATRX, RSPH4A, HAGH, GPX4, NR2F6, SHLD1, ACY3, COMMD1, TRIM36, STX12, JAK3, FGF1, TLN1, SPECC1L, EFHC2, BABAM2, METRN, TMA7, CYP4F3, SKI, ARV1, CDR2, RPL9, GCDH, SERPINF1, GDF7, RBBP8NL, KCTD12, NAA38, DAPK1, DYNC2LI1, GJC1, BCL7C, CAVIN2, SIRT5, DNAI3, TMEM167B, CSRP1, TCTA, LPAR1, ZNF565, PRTG, CA11, MYBL1, FAM110A, HS6ST2, JAM2, FCN1, UQCR10, MMP24OS, CIT, RAPGEFL1, BCL6B, RSPH1, CSTA, CHCHD10, TNRC6C, KRT3, RPS27L, HIKESHI, METTL26, BICC1, COA6, SELENOM, ARFGEF3, LGI4, CHST12, TAMM41, ARMC3, CEP85L, PLEKHG1, ARHGAP45, SPACA9, MTRF1, ALOX5AP, CSTPP1, DYRK4, DTX3, ZKSCAN4, FGFR2, SNX17, FHIP1A, VPS26C, MBP, HMGN3, TSPAN9, STX1A, SPEF2, SCP2, NDUFS8, LCA5, SNRNP25, FCGR1A, MTFR1L, ASAP1, NME5, MYRF, PAX5, TRPT1, NDRG2, FTH1, CFAP36, KRT36, FAM167B, HAX1, RNF130, ATP5MG, URM1, ACAT1, R3HDM4, ELP5, TTN, SDHAF3, PPP2R3C, TERT, WDR44, GOSR2, PMVK, IGFBP7, SRP14, MYO1G, FUZ, TPK1, CHCHD1, SLFN5, ZDHHC18, MUC5B, PRELP, DAW1, COX7B, MS4A7, ANKRD26, PLTP, BRCA1, CORO7, APBB1, ETFRF1, SOD3, ETS2, UBL3, RPL27A, SYNM, RNF181, KIF9, SEC31A, COX6A1, PREPL, STRIP2, TMC8, GNL3L, CREB3L3, RAMP2, UXT, RPL11, WDR86, MRPS33, SIPA1L3, ADD2, CAVIN3, PMFBP1, RBM4B, LILRB4, COQ2, KCNJ5, TRANK1, SGK1, RPL15, CREB3L2, CDC16, C3AR1, SORBS2, SCART1, FBRS, PKD1, SMOX, COPS6, GZMA, ZNF688, TBX1, NRXN2, NWD1, CCDC88C, RPL18, ATOX1, TCEAL8, CISD3, MUC2, UFC1, VSIG2, SELENOW, AIFM3, HSD17B14, MYL6, IFI27L2, PYGO2, DYNLT4, CCL2, SMIM26, ANKRD11, NENF, LTC4S, NDUFA10, UBXN11, CAPS, SLC2A12, ERICH3, E2F3, S100A10, ZNF292, SLC16A5, PLP1, SLC41A1, ARMCX1, FOXP4, CCR5, OSGEP, MRPL27, ZNF107, SCN2A, PXMP2, SMC1A, MPV17, RIN2, ARRB2, TUBA1B, THBS1, KMT2D, TSHZ2, TPGS2, MORN2, NET1, LAP3, PLA2R1, DERA, KBTBD8, ALDH3A2, TXN2, BCL11A, MORC2, NME4, GPALPP1, ATP1A2, B4GALNT1, TMEM141, LRRIQ1, BABAM1, NANS, TMCC2, GPX3, PLEK2, RFC3, ANKRD54, GPATCH1, PRPS1, CCNJL, MFAP5, ATRNL1, POLE2, POMC, KLF13, ZNHIT1, NDUFB6, PDZRN3, NDUFB1, TEAD4, SNAPC4, PEF1, PIWIL4, BCL7A, HSD17B10, ZNF469, CIAO2B, C1orf162, RPL38, IFITM3, SETD1B, SMIM14, MT1F, KLHDC2, SWI5, SLC39A10, NDUFA2, AK6, ZBTB7A, NT5DC1, RASGRF2, FILIP1, PROS1, KCNK6, SLC25A18, IL18, RPS25, PTGS1, EPB41, ECH1, PEA15, ZC3H6, RAB6B, RAB3IL1, MT1G, H3C10, CRTAP, RAP1GAP2, CLTB, SBK1, CD86, PARL, CCNJ, MILR1, AK1, SH2D3C, DMAC1, LRRC23, CREM, USP2, APOBR, TRPV4, VSTM4, SERPIND1, ADI1, CEP135, CREBL2, RASSF1, NAA10, HSD17B11, CD83, CLTA, GFAP, NDUFAF3, FOXC1, GPD1L, PARM1, MARK1, SLC2A3, TGFB3, PACSIN1, ANXA4, PRPF38B, NEU3, SMCO4, POLR3K, UQCRH, LAMTOR5, STK11IP, ACAP2, KRCC1, PGAM1, PPP1R7, GALNT6, NDUFS7, DNALI1, DYSF, HAAO, LGALS1, PFKFB2, PPP1R42, BST2, RPL27, BCAT2, FCGR2A, VPS13A, ANP32E, RNF7, ATP8B1, FITM2, TNK2, PRDX5, FAM76B, NLRC3, ACTA2, ARHGAP30, COL4A4, TZMP1, MNX1, WDR62, GSTM5, NINL, NDUFA6, EPHX2, GZMH, BLCAP, SLC6A12, IFT20, RIDA, TRIM3, FAM117B, ARL3, CLCN4, CIMIP2B, TIMM10, ACRBP, LILRA2, BHLHE41, ATG7, ATF7IP, LIMS2, CA5B, NAGK, FOXO3, RPS19BP1, SNCA, MAP2K7, TCEAL1, OTUD7A, PAAF1, SMIM20, NDUFAF8, CST3, MPC2, DNAH7, YIF1A, INMT, DLG4, RPL35A, MARCHF8, CHD9NB, ATP5F1A, PGM1, AIF1, GSPT1, HBM, TFCP2L1, RRAD, SLC38A5, SLC22A23, FUNDC2, FBLN1, NFE2, NDUFA12, VAMP5, HLA-DPB1, NAA20, FABP3, DACT1, ZMYND10, FDX1, TMEM134, NICOL1, CLCN7, FAM13A, MRO, CTSK, ENPP6, ODAD4, FCER1G, CCDC88B, MXRA8, C22orf39, TTF1, CSTB, BICRA, STYXL1, CIAO2A, BCORL1, LMO2, CUTA, COX16, IFI35, CDO1, NQO2, MEA1, PCP4, SRI, PARP14, PNPLA7, EOMES, DNAJC4, TRDMT1, PWWP3B, IL1R1, MRPL20, NES, FEZ2, COL1A2, TMEM38B, ALDH2, CHURC1, UBAP2, COX5B, SPAG7, MOAP1, RPL31, HOXA13, TMEM98, BTNL9, SLC8A1, TRAPPC2, SPMIP6, RNF5, KLHL3, RPS2, HIVEP2, RGCC, MRPS21, CAMLG, DCLRE1C, KIF5C, POU2F2, EFCAB13, RPL29, NEDD8, AKR1C1, PDCD5, ECSIT, BCL9L, ATP5F1D, KLHDC3, CYSTM1, FAM120C, FAH, SCFD1, SMIM10, ANKRD35, TAF3, TNNC1, MAK16, CLSPN, TGFB1, MRPS26, PSTPIP2, COX7A2, IFT70A, OSR1, TANGO6, MFAP4, NTRK2, CD14, EPHB6, ARHGEF15, COX17, ARHGEF37, RPL39, TIMM8B, NINJ1, HPGD, ROPN1L, PMM1, CTSH, ATP5F1E, HBA2, SSU72, NUDT14, NFU1, DGCR6L, RNASE6, CLDN2, PHOSPHO1, ATP5MC3, GMPR2, LTAP1, ARPC2, HIRIP3, KCNQ4, RIOK3, RNASE1, SLC25A11, RNF135, DNAJC3, SWT1, DRC1, SEC11A, CLEC9A, CRLF3, TPD52L1, SEMA7A, MT3, PLCB1, UQCR11, RPS29, TMEM256, PIN1, GSTP1, QKI, RPS13, MYL5, C3orf18, CENPT, ZHX3, VPS45, ATP5PF, MGST2, TMEM131L, NME2, BICD2, METTL2B, TIMM9, TNFRSF13C, C14orf180, PLAAT3, MCRIP2, PPP3CC, ALDH4A1, PIM1, HBA1, SOBP, ATP5MJ, GRK2, DYNLL1, MIOS, SCCPDH, MS4A6A, SNX3, LSM7, FBN3, STK33, BIN1, PPFIBP2, RAPH1, RNF114, TMEM14B, TTI1, GATM, UGGT2, DBI, RPS3, GRIK2, ACYP2, CARD11, ZNF462, ITGA2B, MARCO, EIF3L, COX7A2L, MRPL48, ZBED2, TYROBP, ATP5ME, UBL7, TNRC18, EYA4, NDUFC1, FAM229B, PAXX, ITGB1BP1, UQCRC2, CITED2, DNM1, RRAS, C16orf86, ISCU, ZNF112, KIAA0513, PKIG, DNAH6, HLA-DMA, ADPRH, ZFP90, NUDT1, MITF, ARHGAP17, ANKRD12, NANP, RPL12, RREB1, NBDY, C12orf57, CHCHD7, C1QC, IER2, TMEM175, SMARCC2, SH3TC2, MTLN, ACSL1, PIK3CD, RBP1, ZNF35, ENTPD1, CYS1, ECI1, MYH9, PLEKHA6, GATAD2B, NDUFA5, SDHD, TMEM230, ZNF597, PALS1, TNRC6B, CREBBP, PNKD, ZNF350, LMBRD2, FBXL16, BCL2L15, BEND7, PEX39, NEMP1, RPS9, MRFAP1, GSTM1, ZNF316, PGF, CYB5A, SNRPA1, RILPL1, PHPT1, ZNF516, COMP, MOCS2, MEIS3, ECHDC3, RPLP1, INCENP, LYRM4, TMEM258, PLEKHB1, DENND1C, CORO2B, BIRC3, PTRHD1, ETFDH, PDHB, HIVEP3, ARID1A, TATDN3, PRMT2IP, MORN4, RRAGA, STX8, SBDS, PITX2, SAT2, ZNF106, FNBP1, NUDT16, HIGD2A, ARMCX2, PRXL2A, SDHC, PDZD2, PLCG2, ABHD4, RGS9BP, MED12, RBM33, MAGED1, RPL24, NMRK1, STK16, HSPA6, MYL6B, FHAD1, EDF1, PPM1N, KLHDC8B, UQCRQ, ZNF652, TCEAL9, NPM2, MON1B, ITGB3, MRPL55, COQ9, CFH, HDAC11, PRKAR2B, ZDHHC4, RRAGD, PTPN23, NAXE, RBM47, LEMD3, ARL2, CENPI, POU2F1, BEX3, CLDN11, UQCRB, GABARAPL1, ALDH1A2, CDH22, TIMMDC1, COX8A, FHDC1, CCP110, NPC2, PRICKLE2, AP1S2, TSEN15, TIPE3, DCAF16, GPRIN1, CDKL2, ATP6V1B2, TIMM17B, SNTA1, BLVRB, ARID4B, TNXB, LTB, SELENBP1, CRYZ, CAPSL, PURG, PROX1, EP300, FLNA, ARHGEF18, MEGF6, PSMF1, HIPK2, PELP1, TIMM10B, BRD9, ACVR1C, ERN1, CLIP3, SAMM50, GRM2, WASHC3, SLC27A5, SMDT1, MUC6, NOTCH1, GBE1, DCBLD1, STON1, SEC61B, SAP18, MAP2K3, PCSK6, SLC6A13, RPL10A, APOE, CPT2, DUSP16, DDAH1, OCEL1, LCOR, TGFBI, CLEC5A, AKAP19, GTF3C6, PTPN12, NPHP4, RPL30, C17orf75, CISD1, INSYN1, NT5E, GEM, ZCRB1, RNF168, POM121, DPCD, ZSCAN18, PPIF, GRAMD2B, REEP2, RPL19, CELSR3, MMAB, CEMIP, MPI, ARHGEF1, ATRAID, TUSC2, AHCYL2, KLHL21, PLGRKT, A2M, JRK, SEZ6L2, AKR7A3, ADAP2, COX6B1, PARK7, CACNA1D, RWDD1, CA2, GNG5, POLR3G, RBM28, C7, CSMD2
